Paper: PMC7367493
Source: Rummagene, which extracts columns of genes from supplementary tables. Genes are given as human symbols even where the study used another organism, and not in the table's order.

Column: v1.xml-TABLE_1-Sensors
Genes (6): TLR7, IFIH1, RIGI, TLR8, DHX58, TLR3
